Paper: PMC9013033
Gene lists read by software from the paper's tables and supplementary files (Rummagene). Names were converted to human gene symbols, whatever the organism studied; row order is not kept.

Column: 12986_2022_662_MOESM1_ESM.docx-0-gene
Caption: to cholesterol and bile acid metabolism. The relative mRNA expression level was normalized to **1**  Additional file 1. Table S1: Primer Sequences. Fig. S1: Relative mRNA expression of genes involved in cholesterol metabolism in the small intestine of HFHSD-fed mice treated with or without L-arabinose for 12 weeks (A). The mRNA expression levels of ZO-1, occludin, and claudin in ileum sections (B). Data are shown as mean ± SEM. #p < 0.05 compared with the control group; ##p < 0.01 compared with the control group; ###p < 0.001 compared with the control group; *p < 0.05 compared with the HFHSD-fed group. Ctrl: control group; HFHSD: HFHSD-fed group; HFHSD+L-Ara: HFHSD-fed group treated with L-arabinose. Fig. S2: Serum FFA level in HFHSD-fed mice treated with or without L-arabinose for 12 weeks. **p < 0.01 compared with the HFHSD-fed group. Ctrl: control group; HFHSD: HFHSD-fed group; HFHSD+L-Ara: HFHSD-fed group treated with L-arabinose
Genes (19): ABCA1, ABCB11, ABCG1, ABCG5, ABCG8, ACAT2, CYP27A1, CYP7A1, CYP7B1, CYP8B1, FABP6, HMGCR, IL6, NPC1L1, NR0B2, NR1H4, SLC10A2, SREBF2, TJP1
